Paper: PMC9046588
Gene lists read by software from the paper's tables and supplementary files (Rummagene). Names were converted to human gene symbols, whatever the organism studied; row order is not kept.

Column: Table_2.docx-0-PRMT
Caption: of PRMTs was correlated with tumorigenesis and poor prognosis in several cancers (17–19) ( **Supplementary Table 2**)  Click here for additional data file
Genes (9): PRMT1 CARM1 PRMT3 PRMT6 PRMT9 PRMT2 PRMT8 PRMT7 PRMT5

Column: Table_2.docx-0-Substrates
Caption: of PRMTs was correlated with tumorigenesis and poor prognosis in several cancers (17–19) ( **Supplementary Table 2**)  Click here for additional data file
Genes (15): KDM1A GAPDH EZH2 SMARCC1 MYC MDH1 FOXP1 AKT1 SMARCA4 GLI1 FLT3 ZNF326 NONO ILF2 AR

Column: Table_1.docx-0-Enzymes
Caption: many biological processes, including gene expression regulation, DNA damage responses, and cell signaling ( **Supplementary Table 1**)  Click here for additional data file
Genes (8): PRMT3 PRMT1 PRMT5 PRMT7 CARM1 PRMT9 PRMT6 PRMT2

Column: Table_1.docx-0-Substrates
Caption: many biological processes, including gene expression regulation, DNA damage responses, and cell signaling ( **Supplementary Table 1**)  Click here for additional data file
Genes (34): MDH1 GAPDH EGFR ZNF326 KLF4 TOP3B FOXO1 SMARCC1 CDK4 ALDH1A1 PARP1 BAG5 RUVBL1 SF3B2 RNF187 RUNX1 PKM FOXO3 KDM1A RCC1 IRF3 BCL6 E2F1 MED12 HSPA1A RAF1 MAP3K5 SMAD7 MRPS23 FEN1 LCN2 EP300 RBM15 STAT1
